Paper: PMC6802191
Source: Rummagene, which extracts columns of genes from supplementary tables. Genes are given as human symbols even where the study used another organism, and not in the table's order.

Column: 13148_2019_733_MOESM1_ESM.docx-0-Proximal_gene_symbol
Caption: and substantially enhances the coverage provided by REs profiled in the Illumina array (Fig. **1**)  Figure S1. High correlation between the profiled and predicted LINE-1/Alu methylation. Figure S2. Scatter plot of HCV-HCC associated RE methylation and proximal gene expression. Table S1. Differentially hypomethylated REs in HCV-cirrhosis (FDR < 0.001). Table S2. Differentially methylated REs in HCV-HCC using UFSH data and validation in TCGA (76 REs: 69 LINE-1 + 7 Alu). Table S3. Differentially methylated LINE-1 and Alu in HCV-HCC (FDR < 0.001) that were directionally consistent in HCV-cirrhosis. Table S4. Enrichment of the 15 HCV-HCC REs in four regulatory histone modification marks measured in normal liver tissue (ID E066) in Roadmap Epigenomics Project. Table S5. Coefficients of HCV-HCC RE methylation score1. (DOCX 920 kb)
Genes (10): ANKRD11, SLA2, E2F1, ZC3H3, TRIO, D2HGDH, PRKCZ, MOB3A, DIP2C, NFATC2

Column: 13148_2019_733_MOESM1_ESM.docx-4-Proximal_gene_symbol
Genes (12): MTUS2, ADGRA1, SNTG2, KCNQ1, SDK1, TSNARE1, PTPRN2, TFAP2A, MTRR, PRRC2A, MROH5, H2BW2
